Paper: PMC9992528
Gene lists read by software from the paper's tables and supplementary files (Rummagene). Names were converted to human gene symbols, whatever the organism studied; row order is not kept.

Column: Table_1.XLSX-Table_S3_Module_gene-Unnamed_1
Caption: neuropathological characterization and clinical history of the patients and controls was in the attachment (**Supplementary Table S1**)  Click here for additional data file
Genes (136): AACS, AADAT, ABAT, ABO, ACAA1, ACACA, ACAT1, ACLY, ACO1, ACOT1, ACSF3, ACY3, ADA, ADI1, ADK, ADPGK, ADSL, AGMAT, AGXT, AHCY, AK1, AKR1C1, ALAS1, ALDH1A3, ALDH1B1, ALDH4A1, ALDH7A1, ALDOA, ALG10, ALG11, ALPP, AMD1, AMDHD1, AMDHD2, ANPEP, APRT, ARG1, ASL, ASS1, ATIC, AZIN2, B3GALT6, B3GAT2, BCKDHA, BHMT, BPGM, CAD, CANT1, CARNS1, CBS, CDO1, CHPF, CLK1, CMAS, CMPK1, CTPS1, CYP51A1, DCK, DLAT, DLD, DPM1, DPYD, DSE, DTYMK, ECHDC1, EXT1, FAH, FDPS, FH, FNTA, FUT9, GAD1, GAMT, GANAB, GCK, GCLC, GDA, GGCT, GLS, GLUD1, GMPS, GOT1, GSS, GYS1, HAS1, HPRT1, IMPDH1, LDHA, MDH1, MGAT3, MGAT4A, NME1, NT5C, OAT, ODC1, PAH, PC, PGM1, PHGDH, PNP, RRM1, SDHA, SDS, SLC13A3, SLC13A5, SLC15A4, SLC16A1, SLC17A6, SLC1A3, SLC1A4, SLC1A5, SLC25A10, SLC25A11, SLC25A15, SLC25A21, SLC25A29, SLC27A1, SLC29A1, SLC2A1, SLC32A1, SLC33A1, SLC36A1, SLC5A7, SLC6A15, SLC6A5, SLC6A6, SLC7A5, SLC7A8, SMOX, ST3GAL2, STT3A, SUCLA2, TYMS, UGDH, UMPS, XDH

Column: Table_1.XLSX-Table_S3_Module_gene-Unnamed_2
Caption: neuropathological characterization and clinical history of the patients and controls was in the attachment (**Supplementary Table S1**)  Click here for additional data file
Genes (114): AASS, ACAA2, ACACB, ACAD8, ACADM, ACAT2, ACO2, ACOT2, ADSS2, AGXT2, AHCYL1, AK2, AKR1C2, ALAS2, ALDH1B1, ALDH2, ALDH3A1, ALDH5A1, ALDH6A1, ALDOB, ALG10B, AMD1, ARG2, ASNS, ASPA, ATIC, AZIN2, B3GAT3, B3GLCT, B4GALT1, BCKDHB, BHMT, BHMT2, CANT1, CHPF2, CHST10, CMPK1, CMPK2, CNDP1, COQ2, CS, CTH, CTPS2, DCK, DHCR24, DHDDS, DHODH, DLD, DLST, DPYS, ENTPD1, EXT2, FNTB, FTCD, G6PC1, GAD1, GAD2, GART, GATM, GCLC, GFPT1, GGPS1, GGT1, GLS2, GLUD2, GMPS, GNE, GOT1, GOT2, GSS, GYS2, HAS2, HK1, HPRT1, IMPDH2, LDHAL6A, MAN1A1, MAT1A, MCEE, MDH2, MGAT4B, NME1-NME2, NT5C, NT5C1A, PGM2, PNP, PRODH, PSAT1, RRM2, SDHB, SDSL, SHMT1, SLC16A3, SLC17A7, SLC1A5, SLC1A6, SLC25A1, SLC25A10, SLC25A11, SLC27A2, SLC29A2, SLC2A2, SLC38A4, SLC6A1, SLC6A20, SLC6A9, SLC7A1, SLC7A5, SLC7A8, SMS, ST3GAL3, STT3B, SUCLG1, UGP2

Column: Table_1.XLSX-Table_S3_Module_gene-Unnamed_3
Caption: neuropathological characterization and clinical history of the patients and controls was in the attachment (**Supplementary Table S1**)  Click here for additional data file
Genes (93): ACADL, ACADM, ACADS, ACAT1, ACOT4, ACSBG1, ADSS1, AHCYL2, AK3, AK4, AKR1C3, ALDH1B1, ALDH2, ALDH3A2, ALDH3B1, ALDOC, ALG5, AOC2, APIP, ASPG, B4GALT1, B4GALT2, B4GALT7, CANT1, CBS, CHDH, CHSY1, CMPK2, CNDP2, COQ3, DAO, DBT, DCK, DCTD, DCTPP1, DHCR7, DOLK, ENO1, ENTPD1, ENTPD3, EXTL1, FDPS, FOLH1, G6PC2, GAD2, GAPDH, GFPT2, GGT5, GGT6, GLUL, GOT1, GOT2, HAL, HAS3, HK2, HPRT1, ICMT, IDH1, IL4I1, LDHAL6B, MAN1A2, MAT2A, MGAT4C, MMUT, NANP, NME2, NT5C, NT5C1A, NT5C1B, OGDH, PAICS, PDHA1, PRODH2, PSPH, PYGB, RRM2B, SHMT2, SLC16A4, SLC17A8, SLC25A2, SLC27A3, SLC2A3, SLC38A1, SLC38A2, SLC66A1, SLC6A11, SLC6A7, SLC7A2, SLC7A6, SRM, ST3GAL6, SUCLG2, UPB1

Column: Table_1.XLSX-Table_S3_Module_gene-Unnamed_4
Caption: neuropathological characterization and clinical history of the patients and controls was in the attachment (**Supplementary Table S1**)  Click here for additional data file
Genes (74): ACADM, ACADS, ACAT2, ACOT7, ACOX1, ACSBG2, AK4, AK5, AKR1C4, ALDH2, ALDH3A1, ALDH3B2, ALDH7A1, ALG6, AMPD1, AOC3, ASL, ASRGL1, B4GALT2, B4GALT3, CBS, CHSY3, COQ5, CTPS1, DCTPP1, DLAT, DMGDH, EBP, ENO2, ENOPH1, ENTPD1, ENTPD3, ENTPD8, EXTL2, FBP1, G6PC3, GADL1, GAPDHS, GGPS1, GGT6, GNPDA1, GOT2, GSS, GSTZ1, HK3, HOGA1, IDH2, KYAT1, LDHB, MAN1B1, MAT2B, NAALAD2, NANS, NME3, NT5C, NT5C1A, NT5C1B, NT5C1B-RDH14, OGDHL, PCCA, PCYOX1, PDHA2, PFAS, PYCR1, SLC1A1, SLC25A29, SLC27A4, SLC2A4, SLC38A2, SLC38A4, SLC6A12, SRD5A1, UROC1, XYLT1

Column: Table_1.XLSX-Table_S3_Module_gene-Unnamed_5
Caption: neuropathological characterization and clinical history of the patients and controls was in the attachment (**Supplementary Table S1**)  Click here for additional data file
Genes (68): ACADS, ACADSB, ACOT8, ACOX3, ACSL1, AK5, AK7, AKR1D1, ALDH3A2, ALDH7A1, ALDH9A1, ALG8, AMPD2, AOC2, ASS1, AUH, B4GALT3, COQ6, CSGALNACT1, CTH, CTPS2, DLD, ENO3, ENTPD3, ENTPD4, ENTPD8, EXTL3, FBP2, FDFT1, FUT8, GALM, GCAT, GGT7, GNPDA2, HGD, HKDC1, HMGCR, IDH3A, IL4I1, KYAT1, KYAT3, LAP3, LDHC, MAN1C1, NAALADL1, NME1, NME4, NT5C, NT5C1A, NT5C1B, NT5C1B-RDH14, NT5C2, PCCB, PDHB, PGAM1, PIPOX, PRODH2, PYCR2, RCE1, SLC1A2, SLC27A5, SLC38A4, SLC38A5, SLC6A13, SMOX, SRD5A2, TSPAN31, XYLT2

Column: Table_1.XLSX-Table_S3_Module_gene-Unnamed_6
Caption: neuropathological characterization and clinical history of the patients and controls was in the attachment (**Supplementary Table S1**)  Click here for additional data file
Genes (62): ACADSB, ACOX2, ACSF3, ACSL3, AK6, AK8, ALDH3B1, ALDH7A1, ALG11, AMPD3, AOC1, AOC3, ASPNAT, BCAT1, COQ7, CSGALNACT2, DLD, DNMT1, ECHS1, ENTPD1, ENTPD4, ENTPD5, FUT4, G6PD, GANAB, GCK, GLDC, GNPNAT1, GPI, GSTA1, HMGCS1, HPD, HSD17B1, IDH3B, KYAT3, LDHD, MAN2A1, MAT1A, MINPP1, MTR, NME1, NME1-NME2, NME5, NT5C, NT5C1A, NT5C1B, NT5C1B-RDH14, NT5C2, NT5C3A, PGAM2, PYCR1, PYCR3, SARDH, SDS, SLC1A3, SLC27A6, SLC7A10, SMS, SRD5A3, ST6GAL1, SUCLA2, ZMPSTE24

Column: Table_1.XLSX-Table_S3_Module_gene-Unnamed_7
Caption: neuropathological characterization and clinical history of the patients and controls was in the attachment (**Supplementary Table S1**)  Click here for additional data file
Genes (52): ACADVL, ACSL4, AGXT2, AK7, AKR1C4, ALDH3B2, ALDH9A1, BCAT2, COMT, DDC, DNMT3A, DSE, ECHS1, EHHADH, ENTPD3, ENTPD5, ENTPD6, FUT7, GPI, GSTA2, HK1, HMGCS2, HSD17B12, IDH3G, IL4I1, MAN1A1, MAN2A2, MAOA, MAT2A, MPST, NME1, NME1-NME2, NME2, NME6, NT5C1A, NT5C1B, NT5C1B-RDH14, NT5C2, NT5C3A, NT5C3B, PCK1, PDSS1, PFKL, PGAM4, PYCR2, RIMKLA, SDSL, SLC1A5, SLC7A11, SRM, ST6GAL2, SUCLG1

Column: Table_1.XLSX-Table_S3_Module_gene-Unnamed_8
Caption: neuropathological characterization and clinical history of the patients and controls was in the attachment (**Supplementary Table S1**)  Click here for additional data file
Genes (47): ACAT1, ACSL5, AK8, AKR1D1, ALDH1B1, ALDH7A1, AOX1, BCKDHA, CYP11A1, DNMT3B, EHHADH, ENTPD4, ENTPD6, ENTPD8, GSTA3, H6PD, HADHA, HK2, HSD17B2, IDI1, MAN1A2, MAOA, MAOB, MAT2B, MGAT1, MGAT5B, MIF, NME1-NME2, NME2, NME3, NME7, NT5C1B, NT5C1B-RDH14, NT5C2, NT5C3A, NT5C3B, NT5E, PCK2, PDSS2, PFKM, PGK1, PGM3, PYCR3, SLC1A6, SLC7A7, SUCLG2, TST

Column: Table_1.XLSX-Table_S3_Module_gene-Unnamed_9
Caption: neuropathological characterization and clinical history of the patients and controls was in the attachment (**Supplementary Table S1**)  Click here for additional data file
Genes (41): ACAT2, ACSL6, ALDH2, ALDH9A1, AMACR, BCKDHB, CYP11B1, DNMT3L, DPYD, ENTPD1, ENTPD5, ENTPD8, GCDH, GSTA4, HK3, HSD17B6, IDI2, MAN1B1, MAOB, MGAT2, MLYCD, MRI1, NME1, NME2, NME3, NME4, NT5C1B-RDH14, NT5C2, NT5C3A, NT5C3B, NT5E, NT5M, PFKL, PFKP, PGAM1, PGK2, PHB1, POGLUT1, SLC1A7, TAT, UAP1

Column: Table_1.XLSX-Table_S3_Module_gene-Unnamed_10
Caption: neuropathological characterization and clinical history of the patients and controls was in the attachment (**Supplementary Table S1**)  Click here for additional data file
Genes (38): ACOX1, ALDH3A2, AOC2, BAAT, CYP11B2, DBT, DPYS, ENTPD3, ENTPD6, FASN, GART, GSTA5, HADH, HKDC1, HSD17B7, MAN1C1, MAT1A, MOGS, MTAP, MVD, NME1-NME2, NME3, NME4, NME5, NT5C2, NT5C3A, NT5C3B, NT5E, NT5M, PFKM, PGAM2, PHB1, POMGNT1, PPT1, TH, TK1, TPI1, UAP1L1

Column: Table_1.XLSX-Table_S3_Module_gene-Unnamed_11
Caption: neuropathological characterization and clinical history of the patients and controls was in the attachment (**Supplementary Table S1**)  Click here for additional data file
Genes (32): ACOX3, ALDH7A1, AOC3, CH25H, CYP17A1, DLD, ENTPD8, GSTK1, HADHA, HSD11B2, HSD17B8, MAN2A1, MAT2A, MMUT, MVK, NME1, NME2, NME4, NME5, NME6, NT5C3A, NT5C3B, NT5E, NT5M, NUDT2, PFKP, PGAM4, POMT1, PPT1, SMS, TK2, TPO

Column: Table_1.XLSX-Table_S3_Module_gene-Unnamed_12
Caption: neuropathological characterization and clinical history of the patients and controls was in the attachment (**Supplementary Table S1**)  Click here for additional data file
Genes (33): ACSBG1, ALDH9A1, CYP19A1, CYP27A1, ECHS1, F9, GSTM1, HSD17B1, HSD17B10, LSS, MAN2A2, MAT2B, NME1, NME1-NME2, NME3, NME5, NME6, NME7, NT5C, NT5C3B, NT5E, NT5M, NUDT5, PGD, PHB1, PMVK, PNP, POMT2, SMOX, SRM, TYR, UCK1, UPB1

Column: Table_1.XLSX-Table_S3_Module_gene-Unnamed_13
Caption: neuropathological characterization and clinical history of the patients and controls was in the attachment (**Supplementary Table S1**)  Click here for additional data file
Genes (26): ACSBG2, AOX1, CYP1A1, CYP39A1, EHHADH, GSTM2, HSD17B12, HSD17B4, MGAT1, MSMO1, NME1, NME1-NME2, NME2, NME4, NME6, NME7, NT5C1A, NT5E, NT5M, NUDT2, PGLS, PKLR, PNP, TAT, TK1, UCK2

Column: Table_1.XLSX-Table_S3_Module_gene-Unnamed_14
Caption: neuropathological characterization and clinical history of the patients and controls was in the attachment (**Supplementary Table S1**)  Click here for additional data file
Genes (23): ACSL1, BCAT1, CYP1A2, CYP46A1, GSTM3, HADH, HADHA, HSD17B2, HYKK, MGAT2, NME1-NME2, NME2, NME3, NME5, NME7, NSDHL, NT5C1B, NT5M, NUDT5, PGM1, PKM, TK2, UCKL1

Column: Table_1.XLSX-Table_S3_Module_gene-Unnamed_15
Caption: neuropathological characterization and clinical history of the patients and controls was in the attachment (**Supplementary Table S1**)  Click here for additional data file
Genes (23): ACSL3, BCAT2, CYP1B1, CYP7A1, GSTM4, HADHA, HMGCL, HSD17B6, MOGS, NME2, NME3, NME4, NME6, NT5C, NT5C1B-RDH14, PGM2, PHYKPL, PNP, PPT1, RNF2, TYMP, UCK1, UPB1

Column: Table_1.XLSX-Table_S3_Module_gene-Unnamed_16
Caption: neuropathological characterization and clinical history of the patients and controls was in the attachment (**Supplementary Table S1**)  Click here for additional data file
Genes (20): ACSL4, BCKDHA, CYP2A13, CYP7B1, GSTM5, HADHB, HMGCS1, HSD17B7, NME3, NME4, NME5, NME7, NT5C1A, NT5C2, PRPS1, SC5D, STT3A, UCK1, UCK2, UPP1

Column: Table_1.XLSX-Table_S3_Module_gene-Unnamed_17
Caption: neuropathological characterization and clinical history of the patients and controls was in the attachment (**Supplementary Table S1**)  Click here for additional data file
Genes (20): ACSL5, BCKDHB, CYP2A6, CYP8B1, GSTO1, HMGCS2, HSD17B10, HSD17B8, NME4, NME5, NME6, NT5C1B, NT5C3A, NUDT16, PRPS1L1, SQLE, STT3B, UCK2, UCKL1, UPP2

Column: Table_1.XLSX-Table_S3_Module_gene-Unnamed_18
Caption: neuropathological characterization and clinical history of the patients and controls was in the attachment (**Supplementary Table S1**)  Click here for additional data file
Genes (18): ACSL6, CYP2A7, DBT, GSTO2, HSD11B2, IL4I1, IVD, MAST1, NME5, NME6, NME7, NT5C1B-RDH14, NT5C3B, NUDT5, PRPS2, TM7SF2, UCKL1, UPRT

Column: Table_1.XLSX-Table_S3_Module_gene-Unnamed_19
Caption: neuropathological characterization and clinical history of the patients and controls was in the attachment (**Supplementary Table S1**)  Click here for additional data file
Genes (15): CPT1A, CYP2B6, DLD, GSTP1, HSD17B4, MCAT, MCCC1, MCEE, NME6, NME7, NT5C2, NT5E, NUDT16, RBKS, UPB1

Column: Table_1.XLSX-Table_S3_Module_gene-Unnamed_20
Caption: neuropathological characterization and clinical history of the patients and controls was in the attachment (**Supplementary Table S1**)  Click here for additional data file
Genes (14): CPT1B, CYP2C18, ECHS1, GSTT2, HSD3B7, MCCC2, MECR, MMUT, NME7, NT5C3A, NT5M, NUDT5, RPE, UPP1

Column: Table_1.XLSX-Table_S3_Module_gene-Unnamed_21
Caption: neuropathological characterization and clinical history of the patients and controls was in the attachment (**Supplementary Table S1**)  Click here for additional data file
Genes (14): CPT1C, CYP2C19, EHHADH, GSTT2B, NT5C, NT5C3B, OLAH, OXCT1, PAICS, PCCA, RDH10, RPEL1, TK1, UPP2

Column: Table_1.XLSX-Table_S3_Module_gene-Unnamed_22
Caption: neuropathological characterization and clinical history of the patients and controls was in the attachment (**Supplementary Table S1**)  Click here for additional data file
Genes (14): CPT2, CYP2C8, HADH, MGST1, NT5C1A, NT5E, OXCT2, OXSM, PCCB, PFAS, RDH16, RPIA, TK2, UPRT

Column: Table_1.XLSX-Table_S3_Module_gene-Unnamed_23
Caption: neuropathological characterization and clinical history of the patients and controls was in the attachment (**Supplementary Table S1**)  Click here for additional data file
Genes (11): CYP2C9, ECHS1, HADHA, MGST2, NT5C1B, NT5M, PECR, PPAT, RDH8, TALDO1, TYMP

Column: Table_1.XLSX-Table_S3_Module_gene-Unnamed_24
Caption: neuropathological characterization and clinical history of the patients and controls was in the attachment (**Supplementary Table S1**)  Click here for additional data file
Genes (10): CYP2D6, EHHADH, HIBADH, MGST3, NT5C1B-RDH14, PKLR, RDH10, SCP2, TKT, UPB1

Column: Table_1.XLSX-Table_S3_Module_gene-Unnamed_25
Caption: neuropathological characterization and clinical history of the patients and controls was in the attachment (**Supplementary Table S1**)  Click here for additional data file
Genes (9): CYP2E1, GCDH, HIBCH, NT5C2, OPLAH, PKM, RDH16, SLC27A5, TKTL1

Column: Table_1.XLSX-Table_S3_Module_gene-Unnamed_26
Caption: neuropathological characterization and clinical history of the patients and controls was in the attachment (**Supplementary Table S1**)  Click here for additional data file
Genes (7): CYP2F1, HADH, HSD17B10, NT5C3A, RDH8, RRM1, TKTL2

Column: Table_1.XLSX-Table_S3_Module_gene-Unnamed_27
Caption: neuropathological characterization and clinical history of the patients and controls was in the attachment (**Supplementary Table S1**)  Click here for additional data file
Genes (6): CYP2J2, HADHA, MMUT, NT5C3B, RNF2, RRM2

Column: Table_1.XLSX-Table_S3_Module_gene-Unnamed_28
Caption: neuropathological characterization and clinical history of the patients and controls was in the attachment (**Supplementary Table S1**)  Click here for additional data file
Genes (5): CYP2S1, HADHB, NT5E, RRM2B, SLC27A2

Column: Table_1.XLSX-Table_S4_deg_astro_sig0_05-Unnamed_0
Caption: neuropathological characterization and clinical history of the patients and controls was in the attachment (**Supplementary Table S1**)  Click here for additional data file
Genes (196): ACSS1, ACTB, ACTG1, ADAM33, AGBL4, AGT, AHNAK, ALDH1A1, ANGPTL4, APC2, APOE, ARHGAP24, ATP1B2, ATP1B3, ATP2B4, ATP8A1, B4GALNT4, BAIAP3, BHLHE40, BMAL1, BSG, C2orf72, CABLES1, CAP2, CAPN2, CD38, CD44, CD47, CDKL1, CIRBP, CLIP2, COL21A1, COL27A1, CSGALNACT1, CSRP1, CST3, CYP7B1, DDIT4, DDR2, DNAH7, DNAJB6, DPH6, DPP10, EFEMP1, ENOX1, EPHX1, ETNPPL, EYA2, F3, FADS2, FAM107A, FBXO2, FGFR3, FLRT2, FOS, FREM2, FTH1, GABRA2, GABRB1, GAPDH, GLUD1, GLUL, GOLGB1, GPC5, GRM3, H3-3B, HEPN1, HES1, HES5, HGF, HILPDA, HIP1R, HMGB1, HSP90AA1, HSPA1A, HSPA1B, HSPH1, HTRA1, ID2, IER5L, IFRD1, IL17RB, IMMP2L, INSIG1, IRS2, ITGB4, ITGB8, ITM2C, JDP2, JUNB, KIAA0232, KIAA0930, LGI4, LRRC3B, MBNL2, MEGF9, MGAT4C, MMP28, MOXD1, MRAS, MRPS6, MSMO1, MT-ATP6, MT-CO2, MT-CYB, MT-ND1, MT-ND2, MT-ND3, MT-ND4, MT-ND4L, MT1E, MT1F, MT1G, MT1M, MT2A, NAALADL2, NEDD4L, NKAIN3, NKAIN4, NPAS2, NQO1, NRP1, NRXN1, NTM, NTNG2, NTRK2, NUPR1, P3H2, PADI2, PALLD, PDE4DIP, PDE7B, PDK4, PHACTR1, PLCB1, PLCE1, PLD5, PLEC, PLEKHA5, PLP1, PNPLA6, PPDPF, PPP1R3C, PRICKLE2, PRRX1, PTCHD1, PTGES3, PTN, PTOV1, RANBP3L, RAPGEF3, RERG, RFX2, RHPN1, RIMS1, RORB, S100B, SAMD4A, SAT1, SCD, SCG3, SESN1, SLC14A1, SLC1A2, SLC1A3, SLC38A2, SLC39A11, SLC39A12, SLC4A4, SLC7A11, SLC7A2, SLCO1C1, SMAD1, SMTN, SOX2, SPARCL1, ST8SIA1, STXBP6, SYNM, TAFA5, TCAP, TFRC, TNIK, TPD52L1, TPST1, TSPAN7, TTYH1, TUBB2A, TUBB2B, TXNIP, UPP2, VAV3, VEGFA, WIF1, ZFP36L2, ZNF280D

Column: Table_1.XLSX-Table_S5_Time_diff_sig0_05-gene_short_name
Caption: neuropathological characterization and clinical history of the patients and controls was in the attachment (**Supplementary Table S1**)  Click here for additional data file
Genes (1053): ABCA10, ABCA6, ABCA8, ABCB1, ABCB11, ABCC4, ABTB3, ACTA2, ACTN1, ADAD2, ADAM12, ADAMTS17, ADAMTS18, ADAMTS19, ADAMTS3, ADAMTS6, ADAMTS9, ADAMTSL1, ADARB2, ADCY1, ADCY8, ADD2, ADGRL2, ADGRL4, ADM, AFAP1, AFF2, AFF3, AGBL1, AGBL4, AGMO, AGPAT4, AK5, AKAP12, AKAP13, AKAP6, ALDH1A1, ALDH1A2, ALK, ALPK1, AMOTL1, AMPH, ANGPT1, ANGPTL4, ANK1, ANK3, ANKRD30BL, ANKRD7, ANKS1B, ANLN, ANO3, ANO4, ANO6, ANOS1, APBA2, APBB2, APC, APLNR, APLP1, APOD, APOLD1, AQP1, ARHGAP10, ARHGAP22, ARHGAP28, ARHGEF28, ARHGEF3, ARL15, ARMCX5-GPRASP2, ARPP21, ARSJ, ART3, ASIC2, ASXL3, ATP10A, ATP10B, ATP11A, ATP1B1, ATP1B3, ATP2B1, ATP8A2, ATP8B4, ATRNL1, B3GAT2, BAALC, BACE2, BASP1, BCAS1, BCL11A, BCL11B, BIRC3, BMP6, BMPER, BMPR2, BNC2, BRINP2, C10orf90, C11orf96, C3, C8orf34, CA10, CA12, CABCOCO1, CABLES1, CABP1, CACNA1A, CACNA1C, CACNA1D, CACNA1E, CACNA2D3, CACNB2, CACNB4, CACNG3, CADPS, CADPS2, CALB1, CALB2, CALCRL, CALM3, CALN1, CALY, CAMK2A, CAMK4, CARD18, CARNS1, CARTPT, CASP4, CBLN2, CCDC200, CCDC85A, CCK, CCN1, CCSER1, CD163, CD22, CD38, CD44, CD55, CDH11, CDH12, CDH13, CDH18, CDH19, CDH23, CDH6, CDH7, CDH8, CDH9, CDK6, CELF4, CEMIP, CENPP, CERCAM, CFAP161, CFAP299, CFAP47, CFH, CHD5, CHGA, CHI3L1, CHODL, CHRM2, CHRM3, CHRM5, CHRNA2, CHRNA7, CHSY1, CHSY3, CIT, CKMT1B, CLDN16, CLDND1, CLIP1, CLMN, CLSTN2, CLVS1, CNDP1, CNKSR3, CNP, CNR1, CNTN2, CNTN3, CNTN4, CNTN5, CNTN6, CNTNAP2, CNTNAP4, CNTNAP5, COBLL1, COL11A1, COL12A1, COL1A2, COL21A1, COL23A1, COL24A1, COL25A1, COL4A2, COL5A2, COLEC12, CP, CPA6, CPAMD8, CPED1, CPLX1, CPLX2, CPNE4, CPNE8, CRACDL, CREB5, CREG2, CRIM1, CRISPLD1, CRYAB, CSGALNACT1, CSMD1, CSMD2, CSMD3, CTNNA3, CTTNBP2, CTXND1, CUX2, CYP4F3, CYP7B1, DAAM2, DAB1, DCC, DCHS2, DCLK1, DCN, DDR2, DENND2B, DEPTOR, DGKB, DGKI, DIP2C, DIPK2B, DKK2, DLGAP1, DLGAP2, DMD, DNAH14, DNAJC6, DNER, DNM1, DOCK10, DOCK5, DOK5, DOK6, DOP1A, DPP10, DPP6, DPYD, DPYSL3, DPYSL5, DSCAM, DSCAML1, DYNC1I1, DYSF, EBF1, EDA, EDIL3, EDNRA, EEF1A2, EGF, ELAPOR2, ELAVL2, ELAVL4, ELL2, ELMO1, ELMOD1, ELN, ELOVL5, ELOVL6, ELOVL7, EMP1, ENC1, ENOX1, ENOX2, ENPP2, ENTREP1, ENTREP2, EPB41L3, EPHA3, EPHA5, EPHA7, ERC2, ERMN, ETV6, EXPH5, EYA4, EYS, FA2H, FAM107B, FAR2, FAS, FBXO32, FGF1, FGF12, FGF13, FGF14, FHIP1A, FHL5, FLI1, FMN1, FN1, FOLH1, FOXP2, FRAS1, FRMD3, FRMD4A, FRMD4B, FRMD5, FRMPD2, FRMPD3, FRMPD4, FRY, FSTL4, FSTL5, GAB2, GABBR2, GABRA1, GABRA4, GABRB2, GABRB3, GABRG2, GABRG3, GAD1, GAD2, GADD45A, GADD45B, GALNT10, GALNT13, GALNT14, GALNT15, GALNT16, GALNT17, GALNT18, GALNTL6, GAP43, GAS7, GATAD2A, GBE1, GBP2, GEM, GFRA1, GGTA1, GHR, GINS3, GLDN, GLIS3, GLRA2, GLUD1, GLUL, GNA14, GNAI1, GNAL, GNG2, GPC6, GPR149, GPR156, GPR158, GPR37, GPR39, GPRIN3, GREB1L, GREM1, GRIA1, GRIA3, GRIA4, GRID2, GRIK1, GRIK2, GRIK3, GRIN1, GRIN2A, GRIN2B, GRIN3A, GRIP1, GRIP2, GRM1, GRM5, GRM7, GRM8, GSE1, GUCY1A1, GUCY1A2, GULP1, GYG2, HAPLN2, HAPLN4, HBA2, HBB, HCN1, HDAC9, HDX, HECW1, HECW2, HELB, HES1, HES5, HGF, HHIP, HILPDA, HIP1, HK2, HMGA2, HOMER1, HPSE2, HRH1, HS3ST2, HS3ST3A1, HS3ST3B1, HS3ST4, HS6ST2, HS6ST3, HSPA1A, HSPA1B, HSPB8, HTR1E, HTR2A, HTR2C, HUNK, HYDIN, ICA1, ICAM1, ID2, IFI44L, IGF2BP2, IGFBP5, IGFBP7, IKZF1, IL1R1, IL1RAP, IL1RAPL1, IL1RAPL2, IL33, IL7, INSYN2A, INSYN2B, IPCEF1, IQCJ-SCHIP1, IQCM, IRAG1, IRAK2, IRF1, ITGA2, ITGA8, ITGBL1, ITIH5, ITPKC, ITPR1, ITPRID1, ITPRID2, JPH4, JUN, JUNB, KALRN, KAZN, KBTBD12, KCNAB1, KCNB2, KCNC2, KCND2, KCNE4, KCNH1, KCNH5, KCNH7, KCNH8, KCNIP1, KCNIP4, KCNJ2, KCNJ3, KCNJ6, KCNK1, KCNK13, KCNMB4, KCNN2, KCNN3, KCNQ3, KCNQ5, KCNT1, KCNT2, KCTD16, KHDRBS2, KHDRBS3, KIAA1217, KIAA1549L, KIF26B, KIF6, KIRREL3, KIT, KLHL1, KLHL29, KLHL4, KSR2, L3MBTL4, LAMA2, LAMA4, LDB2, LDB3, LEF1, LGR4, LGR5, LHFPL3, LHX6, LIN7A, LINGO2, LMNTD1, LMO2, LMOD1, LMOD3, LNX1, LONRF3, LOXL2, LPAR1, LPGAT1, LPP, LRAT, LRFN5, LRMDA, LRP2, LRRC3B, LRRC53, LRRC63, LRRC7, LRRIQ1, LRRK1, LRRTM3, LRRTM4, LTBP1, LUZP2, LY6H, LY96, LYN, LYPD3, LYPD6B, MAG, MAGEC3, MALRD1, MAML3, MAN1A1, MAN2A1, MAOB, MAP1B, MAP2, MAP3K14, MAPK4, MASP1, MATN1, MB21D2, MBNL3, MBP, MCTP1, MCTP2, MCUB, MDFIC, MDGA2, MEF2C, MEGF11, MEOX2, MET, MFHAS1, MGAM, MGAT4C, MGAT5, MGLL, MKX, MLIP, MLKL, MMD2, MMP16, MOB3B, MOBP, MOG, MOXD1, MRAS, MRTFA, MRTFB, MSR1, MT-ATP6, MT-CO1, MT-CO2, MT-CO3, MT-CYB, MT-ND1, MT-ND2, MT-ND3, MT-ND4, MT-ND5, MT1G, MT1H, MT1X, MTHFD1L, MTUS2, MYLK, MYO16, MYO1B, MYO1D, MYO1E, MYOF, MYRF, MYRIP, MYT1L, NAV1, NAV2, NCALD, NDST3, NDST4, NECAB1, NEFH, NEFM, NEGR1, NELL1, NELL2, NETO1, NETO2, NFASC, NFIL3, NGEF, NHS, NIBAN1, NINJ2, NIPAL2, NKAIN2, NKX6-2, NLGN1, NMNAT2, NOS1AP, NOX4, NPAS2, NR4A1, NR4A3, NR6A1, NRCAM, NRG1, NRGN, NRIP3, NRP1, NRXN3, NTN1, NTNG1, NWD1, NWD2, NXN, NXPH1, NXPH2, NYAP2, OLFM3, OPALIN, OPCML, OPRM1, OSBPL10, OSMR, OTOGL, OXR1, P3H2, PACRG, PAK3, PAK5, PALM2AKAP2, PALMD, PAM, PAMR1, PAPPA2, PAPSS2, PARM1, PARP8, PATL2, PAX3, PBX3, PCDH11X, PCDH11Y, PCDH15, PCED1B, PCLO, PCSK2, PCSK6, PDE10A, PDE1A, PDE1C, PDE2A, PDE3A, PDE4B, PDE8A, PDGFD, PDK4, PDZD2, PDZRN3, PDZRN4, PEBP4, PEX5L, PFKFB2, PGAM2, PGCKA1, PGM2L1, PHACTR1, PHLDB2, PHYHIP, PID1, PIEZO2, PIP4K2A, PIP5K1B, PKD1L1, PKD1L2, PKNOX2, PKP4, PLCB4, PLCE1, PLCL1, PLCL2, PLCXD3, PLD1, PLD5, PLEKHA5, PLEKHH1, PLLP, PLOD2, PLP1, PLPP3, PLPPR1, PLSCR1, PLXDC2, PLXNA4, POLR2F, POSTN, POU6F2, PPARG, PPFIBP1, PPM1E, PPM1H, PPP1R14A, PPP1R16B, PPP1R3C, PRAG1, PRB2, PRELID2, PRICKLE1, PRKAR2B, PRKCA, PRKCB, PRKD1, PRODH, PROS1, PROX1, PRR16, PRR5L, PRRX1, PRTG, PRUNE2, PRXL2A, PTCHD4, PTGER3, PTH2R, PTK2B, PTPRD, PTPRE, PTPRK, PTPRN2, PTPRO, PTPRR, PTPRT, PXK, QDPR, QRFPR, RAB27B, RAB3C, RALYL, RANBP17, RAPGEF4, RAPGEF5, RASAL2, RASGRF2, RASGRP3, RASL12, RBFOX1, RBFOX3, RBMS1, RBPMS, RCAN2, RELCH, RELN, REPS2, RERG, RERGL, RETREG1, RFC3, RFTN1, RFX8, RGR, RGS22, RGS4, RGS6, RGS7, RGS7BP, RGS8, RHOBTB1, RIMBP2, RIMS1, RIMS2, RIT2, RNASE1, RNF220, ROBO1, ROBO2, RPH3A, RPRM, RPS6KA6, RSPO2, RTN1, RUBCNL, RUNDC3B, RUNX1, RXFP1, RYR2, SAMD12, SAMD4A, SAMD5, SAT1, SATB2, SCD, SCG2, SCN1A, SCN2A, SCN3A, SCN3B, SDK1, SDS, SEC14L5, SELENOP, SEMA3C, SEMA3D, SEMA3E, SEMA5A, SEMA6A, SERPINB9, SERPINI2, SEZ6L, SFN, SGCZ, SGK1, SGMS2, SH3D19, SH3GL2, SH3GL3, SH3TC2, SHANK2, SHC4, SHISA6, SHISA8, SHISA9, SHROOM4, SHTN1, SIDT1, SIPA1L2, SLAIN1, SLC14A1, SLC14A2, SLC16A12, SLC16A7, SLC17A7, SLC1A2, SLC1A3, SLC20A2, SLC22A10, SLC24A2, SLC24A3, SLC24A4, SLC25A21, SLC27A6, SLC2A13, SLC35F1, SLC35F3, SLC35F4, SLC38A1, SLC38A11, SLC38A2, SLC39A14, SLC44A1, SLC44A3, SLC44A5, SLC4A10, SLC5A11, SLC6A17, SLC7A11, SLC7A2, SLC8A1, SLC8A3, SLCO1A2, SLCO3A1, SLCO5A1, SLIT2, SLIT3, SLITRK5, SMOC1, SNAP25, SNCA, SNCB, SNED1, SNRPN, SNTB1, SNTB2, SNTG1, SNTG2, SNX31, SOCS3, SORBS1, SORBS2, SORCS1, SORCS3, SPARC, SPATA9, SPHKAP, SPOCK1, SPOCK3, SPP1, SPPL2A, SPRED2, SPSB1, SPTLC3, SRCIN1, SRGAP1, SRRM3, SRRM4, SST, ST18, ST3GAL1, ST3GAL6, ST6GALNAC3, ST6GALNAC5, ST8SIA3, ST8SIA4, STAT4, STK32A, STMN2, STUM, STX1A, STXBP5L, SULF2, SV2B, SV2C, SVEP1, SVIL, SYN1, SYN2, SYN3, SYNDIG1, SYNJ2, SYNPO, SYNPO2, SYNPR, SYT1, SYT10, SYT14, SYT16, SYT2, TAC1, TAC3, TACR1, TAFA1, TAFA2, TAFA4, TBX18, TBX3, TCERG1L, TCF7L1, TDRD1, TENM1, TENM2, TENM3, TENT5A, TESC, TESPA1, TEX15, TEX9, TF, TFRC, THBS2, THEMIS, THSD7B, THY1, TIPARP, TLL1, TLR2, TMC1, TMEFF2, TMEM132C, TMEM132D, TMEM144, TMEM165, TMEM196, TMOD3, TMTC1, TNC, TNFSF9, TNR, TOX3, TP53TG5, TPRG1, TPST1, TRHDE, TRIM5, TRIO, TRPC3, TRPC4, TRPC6, TRPV6, TSHZ2, TTC6, TTLL7, TTN, TUBA1B, TUG1, UBASH3B, UCHL1, UGCG, UGT8, UNC13C, UNC5C, UNC5D, UPP2, UST, VCAN, VEGFC, VGF, VIP, VRK2, VSNL1, VSTM2A, VWC2, VWC2L, VWCE, WASF1, WDR49, WIF1, WWC1, WWTR1, XKR4, XYLT1, YBX3, ZBBX, ZBTB7C, ZFP36, ZFYVE28, ZIC1, ZMAT4, ZNF365, ZNF385B, ZNF385D, ZNF536, ZNF804A, ZNF804B, ZNF98, ZSCAN31

Column: Table_1.XLSX-Table_S7_regulons_cluster-regulon
Caption: neuropathological characterization and clinical history of the patients and controls was in the attachment (**Supplementary Table S1**)  Click here for additional data file
Genes (138): ANXA11, ARX, ASCL2, ATF3, ATF4, BCL11A, BCL3, BCLAF1, BHLHE41, CEBPD, CELF5, CHD2, CUX1, CUX2, DLX1, DLX2, DLX5, DLX6, E2F2, E2F3, E2F4, E2F8, EGR1, EGR2, EGR3, ELF1, ELK1, ELK3, ERG, ESR1, ESRRA, ETS1, ETS2, ETV2, ETV6, FLI1, FOS, FOSL2, FOXF1, FOXN3, FOXO1, GATA2, GATA6, GLI1, GPD1, GTF2F1, HES5, HLF, HMGA1, HOXB2, HSF2, HSF4, IKZF1, IRF1, IRF2, IRF4, IRF5, IRF8, JDP2, JUN, JUND, KDM5A, KLF10, KLF17, KLF2, KLF4, KLF6, LEF1, LYL1, MAFB, MAFG, MAZ, MEF2C, MSX1, MYBL2, MYOG, MZF1, NFKB2, NHLH1, NR1D1, NR1H4, NR3C1, NRF1, ONECUT1, ONECUT2, PAX6, PLAG1, POLR3G, PPARA, PRDM10, PRRX2, RARA, REL, RELA, RELB, RFX2, RORA, RUNX1, RUNX2, RUNX3, RXRB, SNAI1, SOX10, SOX8, SPI1, SREBF1, SREBF2, STAT1, STAT3, STAT5A, TAF1, TAL1, TBX15, TCF7L1, TCF7L2, TEAD2, TFAP2C, TFAP4, THAP11, THRA, TWIST1, VSX1, WT1, YY1, ZBTB33, ZBTB41, ZBTB7A, ZFP30, ZFPM1, ZMAT2, ZMAT4, ZNF100, ZNF12, ZNF121, ZNF134, ZNF140, ZNF19, ZNF274
